Paper: PMC6396154
Source: Rummagene, which extracts columns of genes from supplementary tables. Genes are given as human symbols even where the study used another organism, and not in the table's order.

Column: FEB4-9-457-s001.xlsx-Sheet2-Gene
Caption: analysis, we used STRING to generate a total of 50 gliclazide‐related target proteins (Table **S1**)  Table S1. Fifty gliclazide‐related genes  Click here for additional data file
Genes (50): CREB1, KDR, TIMP1, AKT1, MMP2, FGF2, RHOA, EGF, SERPINE1, PIK3CA, SPARC, IGF1, IGF1R, KNG1, TGFB1, VWF, PDGFRB, VEGFB, HIF1A, HSP90AA1, HGF, VHL, ERBB2, EP300, MET, TIMP3, FLT4, KCNJ8, CREBBP, KIT, JUN, PTK2, PLG, ARNT, PDGFB, KCNJ11, PF4, TEK, GPC1, THBS1, EGFR, RAPGEF4, IGF2, MMP9, EPAS1, S1PR1, FLT1, SRC, ALB, RAPGEF3
